Paper: PMC7940513
Gene lists read by software from the paper's tables and supplementary files (Rummagene). Names were converted to human gene symbols, whatever the organism studied; row order is not kept.

Column: fbioe-09-615191.nxml--Gene
Caption: calculated using the comparative 2–Δ Δ Ct method. The primers used are listed in **Table 1**  Nucleotide sequences of primers used for qRT-PCROCNOPNRUNX2p62/SQSTM1ATG5ATG7GAPDH
Genes (6): SPP1, GAPDH, BGLAP, ATG7, ATG5, RUNX2
